Paper: PMC11907192
Source: Rummagene, which extracts columns of genes from supplementary tables. Genes are given as human symbols even where the study used another organism, and not in the table's order.

Column: can-24-2589_supplementary_table_2b_suppst2b.xlsx-Pold1_D400A_TSG_mapped-Unnamed_11
Genes (19): NOTCH1 FGFR4 GATA6 PTCH1 RHOA PRKN NFKB2 UPF1 NCOR2 PTEN PMS2 PUM1 SLX4 PHF1 ARHGEF28 SUZ12 CNTRL KIT KDR

Column: can-24-2589_supplementary_table_3b_suppst3b.xlsx-Supplementary_Table3A_recurrent-Unnamed_20
Genes (73): EPHB1 MTOR TLE4 SMYD3 DDX4 FAS SLIT2 MGA GATA4 FOXN4 MKI67 CDC42 RAD51 STAG2 ACTG1 HGF PRKCI WAS FAT4 NF1 GNA13 SMAD4 CYLD FANCC IDH1 NACA TNFRSF14 KLF4 MED12 DKK4 TEC POLQ SNX29 PLK2 AFF1 MIB1 ZFHX3 EMSY CTNNA1 AR BCR AFF3 IKZF1 PTEN EPCAM MSI2 EP400 DDR1 RANBP2 TYRO3 NFKBIE WRN CHD4 VAV1 ERBB2 INSR MALT1 BRCA2 FLCN BCL6 SMARCA2 ALK NSD3 JAK2 EP300 PHF6 ERCC3 NTRK2 WT1 PAK3 ROBO1 LRP5 MAL2
